Paper: PMC13741470
Gene lists read by software from the paper's tables and supplementary files (Rummagene). Names were converted to human gene symbols, whatever the organism studied; row order is not kept.

Column: 12951_2026_4820_MOESM1_ESM.docx-3-Antibody
Genes (13): GAPDH, PECAM1, DDX1, SAE1, G3BP1, BGLAP, CKAP5, SPP1, CD34, COL1A1, DHX9, NAT10, PTPRC
